Paper: PMC10881980
Gene lists read by software from the paper's tables and supplementary files (Rummagene). Names were converted to human gene symbols, whatever the organism studied; row order is not kept.

Column: 41537_2024_445_MOESM7_ESM.xlsx-total_score_3-Table_S6B_Scoring_of_genes_showing_involvement_in_both_type_2_diabetes_T2D_and_schizophrenia_SCZ_with_total_score_of_at_least_3
Genes (14): ATP1A1, C1QTNF1, CANT1, EGR2, GRIN2B, ID1, KMT2E, LAMA4, NPAS3, NUS1, PUS7, TK1, TMEM119, WSCD2

Column: 41537_2024_445_MOESM7_ESM.xlsx-total_score_3-Unnamed_1
Genes (15): ACACA, ATP1A1, C1QTNF1, CANT1, EGR2, GRIN2B, KMT2E, LAMA4, NPAS3, NUS1, PUS7, TK1, TMEM119, WSCD2, ZNHIT3
